Gene lists read by software from the paper's tables and supplementary files (Rummagene). Names were converted to human gene symbols, whatever the organism studied; row order is not kept.

Genes (1345): BAG5 HTRA1 MGAT5 HERPUD1 YWHAE NCOA4 AIFM1 LPCAT3 E2F1 GPR137B TP53INP1 CIDEB AGA PTEN SCN2A CHCHD10 SAT1 ATP6V0A2 DRAM2 FAM162A PLAU BOK CX3CR1 NACC2 APAF1 LTBR TPT1 DDIT3 FN1 ERBB3 PBK PDK4 CDH1 TMEM39A CASP8AP2 PIAS4 BLOC1S2 DNAJC10 TP53BP2 ARHGEF2 TRIM68 PAWR TSLIG3A RET FZD5 NOD1 PARP2 PTPN2 HINT1 STUB1 CHMP4A CLTA KLHL22 KIF1B RNF181 STK11 CTSK SLC38A9 FTL VEGFA RRAGB FYCO1 JAK3 PDCD6 UBE2C TPCN1 FANCD2 PGAM5 PRKD1 RAB34 ACP2 PRKAG1 IVNS1ABP SGPP1 DOCK1 PIN1 PYCARD CBL TRIM8 UBE2K HMCN1 PTGS2 ATP6V0E2 SYK TMEM102 HSPB8 TIRAP ITGA6 STK3 PI4KB RNF152 SNX5 GGCT AGER GLS2 ENO1 MAPK1 CD36 SRPX DEDD2 CHMP6 GNAI3 GLA ING2 SPTLC1 NLRP1 POLDIP2 AKT1 DIABLO TLK2 ABHD4 RHOG ATP6V0D1 RRAGA PDCD6IP HSPA5 MAP1LC3B STAT5A ACSL4 KDM4A AP3B2 EXOC1 PPP2R5A ARMC10 AP3M2 SIVA1 TEX264 CASP3 ACACA PPT1 GSDME ULK1 PRKN CTNS PIK3C3 INHBA TRADD RUBCN ENTPD1 ITPRIP PRELID1 NOG SIRPA ITM2C ATG5 NEDD4 NRAS ADRB2 USP13 UBQLN2 M6PR AIM2 LAT2 USP21 PRKAA1 GBA1 NFKB1 UVRAG GPSM1 MAPK3 SNAI2 SNW1 ABL2 RASIP1 MMP2 NEU1 CUL3 DPF2 URI1 CYCS NLRP6 MFSD8 SESN3 CTDSP2 FNIP2 TPD52L1 SLC25A5 MAPK14 PROM2 PSMD10 FUCA1 ACSL1 IFNG MANBA NONO KAT5 ITPR1 MAP1LC3C GPX4 CDH2 EGF IL13RA2 LAPTM4B IDUA ALOX15 NOD2 SORL1 HRAS TCF7L2 NAGA MYBBP1A SHARPIN FEM1B GAPDH STEAP3 ATP6AP1 NLRP3 WDR41 AATF COL4A2 FASTK CLTB CASP9 NGF LZTS1 MMP13 CLEC16A IQGAP1 GAA SNX4 PIK3R2 RRAGD PLK3 BAG3 STBD1 PIP4K2B PDGFB ZBP1 NPC2 NUPR1 LTB4R2 CASP12 SGSH UBB ACSL3 FYN HSPA1A ASAH1 RFFL PINK1 BCL2L15 KIT TRIM65 MAPK11 CAPN2 SORT1 PRKAA2 MMP11 TFEB NDUFS3 ANGPTL2 MID2 IKBKE NKX3-1 BRSK2 FOXO3 MTCL2 AKT3 PLSCR3 SFPQ HGSNAT PAK3 S100A4 ZNF304 NANOS3 ATG2A CHUK DLAT SPATA2 BRAF TPM1 ACP5 PIK3CA ARRB2 SPHK2 ROCK1 AP4M1 TOPORS PIK3CD TAB2 MDM2 DNM1L ATP6V1H DIAPH1 BMP4 RAB3GAP2 STAT1 MAP6 EPHA2 DLST BACH1 EEF1A1 NR4A2 COL2A1 TMEM150B BRMS1 ATP6V0A1 MUL1 APPL1 GGA2 IL6R IFI27 TNFRSF10B CISD1 SMAD3 MCL1 MAPK8IP1 SLC3A2 LGALS3 BAG1 CHMP5 PRDX2 MELK TMBIM6 DAB2IP ATP6V0C S100A9 INHBB GFAP FADS2 SESN2 BMF ATP6V1E1 UNC5B GAB2 CD164 NFS1 STX4 KAT8 CLN5 MLKL SCARB2 P2RX4 IGF2R AKR1C3 MAPK9 BCAP31 ACO1 BAD LPAR2 HSBP1 PTPRC ATP6V0B GALNS LRP1 PLAT MNT HSPB1 CDK11A MMP1 FOXK2 PPT2 FGF2 FAS PHLDA2 FIS1 G0S2 MAPK15 SLC7A11 SQLE CD74 PIK3R3 SUMF1 IGF1 AP1S3 DEPTOR MAZ TSC1 FGR NOC2L MPV17L MAPK8 CDK5R1 CDKN2A RIPK2 TXNDC12 CASP10 SCAF11 MADD COL13A1 UNC13D CHMP2A UCHL1 CTSG HEXB PTK2B LYN ARL6IP5 EYA4 BLOC1S1 TICAM1 ATF4 CDK6 USP36 VPS26B VPS35 PRKCZ DRAM1 MIA ABCC1 TMC8 NPC1 ANXA5 ITGA3 MYH9 TMEM14A CD14 TLR4 PLAGL2 SVIP SLC1A5 LAMTOR1 MTDH FIGNL1 AEN LRRK2 MLH1 PPP3R1 KDM1A GUSB USP28 YWHAB LAMC2 TNFRSF12A BID ADCY10 KDR STK4 SLC39A14 TGFB2 MAVS SLC31A1 PIH1D1 PRNP PDK1 ATP6V0E1 LRSAM1 CHAC1 IFI16 KRT18 DDX47 PERP SYVN1 ITGAV PRKCD JUN RPL11 USP30 TNFSF10 WNT4 BCAR1 RAB39B PJVK IDS RAB3GAP1 EXOC4 GPX1 OPTN TP73 GSS CD38 IL18 BECN1 WDR24 SOD1 STAT5B G6PD NDUFA13 DCN JAK1 MAP2K2 FADD PRKCQ AP4S1 NAGLU MYH14 HIP1R TFPT SIK1 SYNPO2 TSG101 TRAF1 CTSB LAMTOR3 PDPK1 VPS13D AP3M1 ITPR3 MTA1 BAK1 ATP6V1C1 MEFV LIPT1 TP53 EMC2 MARK4 ELK1 TREM2 KL CALR AP3S2 IFI27L2 HTT BCL2 FDFT1 SCOC SNRNP70 ARF6 HYOU1 ZMYND11 ENTPD4 BBC3 SFRP2 ATP6V0D2 TFDP2 VDAC2 AP1M1 BCL2L11 SRC HMGB1 RB1CC1 ETV4 GCSH CD27 RPS27L TLN1 CXCL12 QSOX1 MET STAT2 SHC1 BIRC3 LGALS12 GSK3A NCK2 PPP2CA CUL5 HIC1 RELA EIF4G1 CDK11B NFE2L2 SIRT2 DNAJA1 IRF2 TM2D1 GSKIP UBQLN4 MTOR TRIAP1 TRAP1 YWHAQ ING5 ATP6V1A ATF3 ARF1 HTR2B SLC11A1 STAT6 NAT1 BST2 NOX4 PRKDC ZEB2 MAPK8IP2 SFN VTN CAMKK2 SFRP1 PSME3 TNK2 BCL2L1 AP1S2 DAPK3 PTRH2 TIMP1 TMEM117 KLHL3 C9orf72 TF ERCC4 SIK2 FDX1 GGA3 HGF TMEM39B CIB1 BDNF TRIM32 LAMP2 TP53INP2 ZFYVE16 SH3RF1 ABCA2 LAT IFNAR1 RAB3A CAAP1 BNIP3L DBT DDX5 ATP2A1 NRBP2 GLS MIF TMEM150A GSTP1 MYD88 EZR TRAF5 TRIM34 ITGA2 SMCR8 CHMP3 MAPK7 PDCD4 WDFY3 PRODH CASP1 PTK2 GHITM CD3E TMEM59 DAP IFNGR1 HGS SNAP23 TIMP3 VAMP7 VPS4A ITGB3 NLRP2 GZMB AP3B1 THBS1 IKBKG TMEM106B CEBPB WDR6 NPRL2 GCC2 VPS33B FER LAMTOR4 XIAP GOT1 HSPA8 ARSA ATM ATP6V1D PDHA1 PEBP1 CTSO NME5 FEZ2 MFF TICAM2 LGMN HPS6 TNFRSF1A RAC2 LEPR ACSF2 CHEK2 ATP6V1G2 KRT8 ANXA6 SKIL TMEM150C PDHB TAF9 WAC NDEL1 ERBB2 S100A13 TRIM13 CD28 CAV1 LATS1 CUL4A PPP2R1B LPAR1 ZDHHC3 GLUD2 HK2 CTSC MAP1LC3A GLUD1 LGALS9 SNX6 PPP3CC OLFM3 TPCN2 RIPK1 NOX1 EDA2R NQO1 CUL2 BTK SEC22B DAPK2 PIK3CG MAP3K7 SIRT3 AP4B1 GSDMB STXBP1 FHIT TRAF2 CP DIDO1 EYA2 GPR137 EP300 ATG7 PDCD5 SNX32 MEGF11 CYP1B1 ALOX12 CBS CD8A MMP9 EPM2A LAMB3 CTSS PARP1 RPTOR SREBF1 VPS33A IFNGR2 KITLG CD24 TLE1 LIAS SUPT5H GNPTG CTSD CTSZ TOMM7 ACAA2 FOXO1 NTRK1 GALC UFL1 SNX16 DDRGK1 GNS LMO3 LIPA EIF4G2 LAMA3 FGFR3 LAPTM4A CASP4 PRKACA RALB MTF1 TRIB3 LGALS8 FASLG SH3GLB1 SNAPIN CDIP1 RAB7A AP3S1 UQCRC1 PAK4 EIF2AK3 AP1G1 BIRC2 RHEB ABHD2 NOTCH1 TRIM39 FAF1 SNAI1 ZNF385A LARP1 PPP3CA RANBP9 HDAC1 KDM3A PSEN1 AIFM2 CTH RNF34 CD84 RNF146 MYLK BIRC6 WDR81 AUP1 EPHB6 PPIF RTKN2 ZMPSTE24 ADPRS FOXK1 FASN FOXF1 OPA1 NAPSA SATB1 TNFRSF1B KLF12 PAK2 PCBP1 CD151 TRAF7 HAVCR2 MCU CDKN3 GGA1 CFLAR SPAG9 ATP13A2 CCAR2 ATP6V1E2 PTPN22 MTMR3 USP33 GSDMA IL1A PIK3R1 MSLN CDK5 PSAP PCBP2 YWHAH RAF1 IL10 VDAC1 TAB3 MTMR4 PML TBC1D25 RRP8 CDC37 SH3BP4 BCLAF1 CDK4 EIF2S1 RBCK1 CHMP4C PRKAB1 CFD SSTR3 SMAD4 PPARD GNPTAB PCK2 OSBPL7 RPS6KB1 IL33 PRP4K TRIM21 CD44 PCGF2 ERP29 CASP7 CLN3 RRAGC IL17RA SLC40A1 TRIM14 CDC42 ZBTB7A BAX PPID PPARG TSC2 MPO PIK3CB SERPINA1 TBK1 CSF1 ELL3 ATG14 CASP6 NOTCH3 ZC3H12A MCOLN1 HNRNPK MUC1 GCLC CISD2 SREBF2 PHF23 DDX3X PTK6 PTPMT1 BDKRB2 MSH2 ZNF622 HMGB2 TYK2 ITGA4 MYO5A GATA2 PLEKHM1 VPS37A GM2A ITGA8 HSP90B1 BSG TFDP1 NTF3 UBA5 SIAH1 UFC1 ABCB9 JMY NBN AURKA CUL1 PIKFYVE PTPN11 ANKRD13C PLA2G7 SYTL4 TNFRSF10A SIAH2 BIRC5 LAPTM5 PPP1CA CYLD ACER2 CA9 VNN1 PRKAB2 E2F2 SLC35F6 IGF1R PRF1 SP100 STAT4 CASP8 LIPT2 ILK HSP90AA1 MAPT FAIM PRDX4 PPP2R2D CXCL8 SCG2 IL1RAP GCLM HSPA1B STXBP2 NR4A3 ITGAM RYR2 SIRT1 GNAI2 MFN2 PPP1R15A DLD CHMP7 HIPK1 CPEB2 NT5E CXCR3 CLTCL1 PHB1 MAN2B1 TUBB3 USP47 MSX1 ATP7B CD8B ATG2B ZNF385B AKT2 KIF2C TCIRG1 GSDMD RPS7 DEF8 SCFD1 IL1R1 PLEKHM2 ATP6V1B2 PLCG1 IFI27L1 BNIP3 MILR1 MTUS2 ACSL6 AKR1C2 UACA SENP1 RBL2 SERINC3 SLC39A8 LCK LAMTOR2 IREB2 SPTLC2 DAPK1 FTH1 CDKN1B CSNK2A2 RNF41 IL1B MYC MAP3K5 GLB1 MTMR9 EXOC8 PPP1R13B CSNK2A1 CRIP1 P4HB ZC3HC1 SLC17A5 SAT2 PHB2 TMEM109 SQSTM1 SP1 YWHAG DEDD LAMTOR5 GOLGA2 PLK1 CAPN1 CSPG4 ADORA1 CAPNS1 TRIM27 PTHLH IFNAR2 TMEM161A STK24 LTF CREB3L1 ATP6V1C2 DYRK2 INCA1 PTGDR PDGFRB CDKN2D CXCR4 MAP2K5 HIF1A PRKAG3 HMGA1 IFNB1 IRF9 MSH6 TSPO HIPK2 DEPDC5 BCL2L12 SGPL1 P2RX7 IKBKB TNFRSF25 STYXL1 RHOT2 POLB NMT1 TRIM6 ALOX5 PARK7 FZD9 DAPL1 CD300A HTRA2 XBP1 HYAL1 PHLDA3 RNF31 BCL3 STRADB CD70 CRYAB ACVR1 SGMS1 EZH2 GABARAP LY96 CTSH AMBRA1 ATG13 CTNNA1 CASP5 FBXO7 CREB3 TNF SESN1 PIP4K2A PIM2 AGT HIP1 TRIM22 TMBIM1 IL20RA LGALS1 PLEKHF1 CXCL1 PDCD10 VAMP8 ITGB1 CD68 ATP6V1G1 ARHGEF7 BMP6 IL6 RIPK3 DNASE2 RHOA HMGCR TRPM7 ERCC6 PEA15 PTGIS PRKRA FES MTMR8 CTSA FBXL2 HERC1 CLU CAMK2B ORMDL3 MAP2K1 STK25 NCK1 RPL8 ERN1 SKP2 RPL26 KRAS FBXW7 DAP3 ANGPTL4 PTTG1IP CARS1 PGD CCR7 PIK3C2A IL4R TWIST1 PTGDS IL10RA CDCP1 ZEB1 SHISA5 BAG6 SLC11A2 RNF5 ATP6V1B1 CLDN1 RHOT1 TPP1 UBQLN1 CCND1 AR TRIM5 HUWE1 RAD9A ATP2A3 KXD1 PPIA NHERF1 GATA4 ITGA5 EYA1 HAX1 CTSW ADRA1A SLC2A1 MLST8 UFM1 DCC TLR2 SMPD1 TNFSF12 WIPI2 MLLT11 USP10 TFRC ATP7A CTTN ITGB4 FGF10 IL7 PAK1 SMG1 PDIA3 PLAUR FOXP3 FLCN ABL1 BRCA1 CX3CL1 TAF9B PFKFB3 AP1B1 OTUB1 DDIT4 PHIP SSTR5 CHMP2B CDH3 FGFR1 CLTC EDIL3 DPP4 LEP IRF1 VPS13C CRADD NTRK2 BCL10 ACVR1B PAFAH1B2 TIMM50 TGFBR1 RAC1 PRKCA S100A8 RPS3 CDKN1A YWHAZ CHMP4B CTNND1 GRINA HMOX1 AP3D1 BRCA2 RB1 TRIM38 PRKAG2 MOAP1 CPT1A ACSL5 YAP1 RYR1 BCL2L14 JAK2 OGG1 LAMP3 CS CD63 DHRSX AKR1C1 SNCA NGFR AP1S1 EGFR GLI2 RHOB GLO1 ATF6 NLE1 KEAP1 PLA2G15 NLRC4 AP4E1 SDCBP FXN HEXA CYBB IFI6 CD4 GIT1 NOS3 PHKG2 PTPN1 HYAL2 CTNNB1 FAIM2 VDAC3 PIP4K2C CASP2 GSK3B EEF2K BMP5 CALCOCO2 TGFB1 CEACAM1 EIF2AK4 NFATC4 TYROBP SERPINE1 BMPR1B UBE4B CD5 FEZ1 ARL8B SOD2 NOL3 WDR35 EYA3 PRKCI PMAIP1 TNFAIP3 CTSF VPS26A TNFRSF10C APOBEC3G MTCL3 ZNF32 MT1G SEMA7A TBC1D14 MKNK2 PPP2R2A ARSG ZNF205 NT5C HRC IL4 TP63 MT3 STAT3 BCL2L2 FERRY3 EXOC7 PPP2R1A PDK2 LAMP1 DSTYK ELANE ZKSCAN3 RAB8A GPR153 TNFRSF19 ARSB NAGPA IL17A PLK2 TLR3 PELI3 HDAC6 MTM1 EIF2AK2 PPM1F ICAM1 DAXX WWOX
Column: peerj-13-20104-s002.csv--PCD_gene_list

Paper: PMC12517281
